Gene lists read by software from the paper's tables and supplementary files (Rummagene). Names were converted to human gene symbols, whatever the organism studied; row order is not kept.

Genes (1782): A1BG, A2M, AAK1, AAMDC, AARS1, ABHD11, ABHD14B, ABI1, ABI2, ABRAXAS2, ACAA1, ACAA2, ACAD10, ACADM, ACADS, ACADSB, ACADVL, ACAT1, ACAT2, ACBD3, ACBD5, ACIN1, ACO1, ACO2, ACOT13, ACOT2, ACOT7, ACP1, ACSF2, ACSL1, ACSM3, ACSS3, ACTA2, ACTB, ACTC1, ACTG1, ACTN1, ACTN4, ACTR1A, ACTR2, ACTR3, ACY1, ACYP2, ADAM10, ADAR, ADD1, ADD3, ADH5, ADIRF, AEBP1, AFDN, AFG3L2, AFM, AGA, AGRN, AGT, AHCY, AHCYL1, AHCYL2, AHNAK, AHSG, AIFM1, AIMP1, AIP, AK1, AK2, AK3, AKAP1, AKAP12, AKAP8, AKR1A1, AKR1B1, AKR1C1, AKR1C3, AKR7A2, ALDH1A1, ALDH1B1, ALDH1L1, ALDH2, ALDH4A1, ALDH5A1, ALDH6A1, ALDH7A1, ALDH9A1, ALDOA, ALDOC, ALYREF, AMBP, AMT, ANG, ANK3, ANP32A, ANP32B, ANP32E, ANXA1, ANXA11, ANXA2, ANXA4, ANXA5, ANXA6, ANXA7, AP2B1, AP3D1, APEH, APEX1, API5, APIP, APMAP, APOA1, APOA2, APOA4, APOB, APOC3, APOD, APOE, APOH, APOO, APOOL, APP, APPL1, APRT, ARCN1, ARFGAP2, ARFGAP3, ARFIP1, ARHGAP18, ARHGDIA, ARHGDIB, ARHGEF12, ARHGEF17, ARID1A, ARL3, ARMCX2, ARPC1A, ARPC1B, ARPC3, ARPC5, ARPIN-AP3S2, ARPP19, ASAH1, ASL, ASMTL, ASPN, ASPSCR1, ATAD1, ATAD3A, ATG3, ATIC, ATOX1, ATP1A1, ATP1B1, ATP2A2, ATP2B1, ATP5F1A, ATP5F1B, ATP5F1C, ATP5F1D, ATP5F1E, ATP5IF1, ATP5ME, ATP5MF, ATP5MG, ATP5MK, ATP5PB, ATP5PD, ATP5PF, ATP5PO, ATP6V1A, ATP6V1B1, ATP6V1B2, ATP6V1C1, ATP6V1D, ATP6V1E1, ATP6V1F, ATP6V1G1, ATP6V1H, ATXN2, ATXN2L, AUH, AZGP1, B2M, BABAM1, BACC1, BAG3, BAG6, BANF1, BASP1, BAX, BCAM, BCAP31, BCAS2, BCKDHA, BCKDK, BCL2L13, BCLAF1, BDH1, BDH2, BGN, BIN1, BKGD, BLOC1S3, BLVRA, BLVRB, BOLA2, BPHL, BPNT1, BSG, BTF3, BTF3L4, C11orf58, C12orf57, C1QB, C1QBP, C3, C4B, C4BPA, C5, C6, C7, C8A, C8B, C8orf82, C9, CA1, CA12, CA2, CACYBP, CALD1, CALM2, CALR, CALU, CAND1, CANX, CAP1, CAPG, CAPNS1, CAPRIN1, CAPS, CAPZA1, CAPZA2, CAPZB, CAST, CAT, CAVIN1, CAVIN2, CAVIN3, CBR1, CBR4, CBX1, CBX3, CC2D1A, CCAR2, CCDC22, CCDC47, CCDC8, CCDC93, CCS, CCT2, CCT3, CCT4, CCT5, CCT6A, CCT7, CCT8, CD2AP, CD44, CD59, CD5L, CD9, CDC37, CDC42, CDC42EP4, CDC5L, CDH1, CDH13, CDH16, CDKN2AIP, CDS2, CDV3, CENPV, CFB, CFH, CFHR1, CFHR2, CFHR5, CFI, CFL1, CFL2, CFP, CGNL1, CHCHD1, CHCHD2, CHCHD3, CHCHD4, CHCHD5, CHCHD6, CHD4, CHDH, CHMP4B, CHMP5, CHP1, CHTOP, CIAPIN1, CIRBP, CISD1, CISD2, CKAP4, CKAP5, CKB, CKMT1A, CKMT2, CLEC3B, CLIC1, CLIC4, CLINT1, CLIP1, CLMN, CLPB, CLPP, CLPX, CLTA, CLTB, CLTC, CLU, CLUH, CLYBL, CMAS, CMC1, CMC4, CMPK1, CNBP, CNDP2, CNN1, CNN2, CNN3, CNOT12, CNPY2, COA4, COA6, COA7, COBLL1, COL12A1, COL14A1, COL15A1, COL18A1, COL1A1, COL1A2, COL21A1, COL4A1, COL4A2, COL4A3, COL6A1, COL6A2, COL6A3, COMMD6, COMMD9, COPA, COPG1, COPS8, COPZ1, COQ9, CORO1B, CORO1C, CORO7-PAM16, COX17, COX20, COX4I1, COX5A, COX5B, COX6A1, COX6B1, COX6C, COX7A2, COX7A2L, COX7C, COXFA4, CP, CPNE3, CPQ, CPSF6, CPT1A, CPT2, CRAT, CREB1, CRIP1, CRIP2, CRK, CRKL, CROCC, CRYAB, CRYL1, CRYZ, CS, CSDE1, CSE1L, CSRP1, CSRP2, CST3, CSTB, CSTF2, CTNNA1, CTNNB1, CTNND1, CTSB, CTSC, CTSD, CTSZ, CTTN, CUTA, CYB5A, CYB5B, CYB5R1, CYB5R3, CYC1, CYCS, CYFIP1, CZIB, D2HGDH, DAB2, DAG1, DARS1, DAZAP1, DBI, DBN1, DBNL, DBT, DCN, DCTN1, DCTN2, DCTN4, DCXR, DDAH1, DDAH2, DDI2, DDRGK1, DDT, DDX1, DDX17, DDX19A, DDX39B, DDX46, DDX5, DECR1, DEK, DENR, DFFA, DGLUCY, DHODH, DHRS4, DHX15, DHX9, DIABLO, DIAPH1, DIDO1, DKC1, DLAT, DLD, DLG1, DLST, DMTN, DNAJA1, DNAJA2, DNAJA3, DNAJB1, DNAJC11, DNAJC19, DNAJC8, DNASE2, DNM1L, DNM2, DNPEP, DNPH1, DPF2, DPP3, DPY30, DPYSL2, DPYSL3, DSG2, DSP, DSTN, DUSP3, DUT, DYNC1H1, DYNC1I2, DYNC1LI1, DYNC1LI2, DYNLRB1, ECH1, ECHDC1, ECHDC2, ECHDC3, ECHS1, ECI1, ECI2, ECM1, EDC4, EDF1, EEA1, EEF1A1, EEF1B2, EEF1D, EEF1E1, EEF1G, EEF2, EFEMP1, EFHD1, EFHD2, EHD2, EHD4, EHHADH, EIF1, EIF1AX, EIF2A, EIF2S1, EIF2S2, EIF2S3, EIF3A, EIF3C, EIF3E, EIF3G, EIF3H, EIF3J, EIF4A1, EIF4B, EIF4G1, EIF4H, EIF5, EIF5A, EIF5B, EIF6, ELAVL1, ELOB, EMD, EMILIN1, EML4, ENO1, ENSA, ENY2, EPB41, EPB41L1, EPB41L2, EPB41L3, EPB41L5, EPHX2, EPN1, EPRS1, EPS15, EPS15L1, EPS8, EPS8L2, ERBB2, ERBIN, ERC1, ERH, ERLIN2, ERO1A, ERP29, ERP44, ESAM, ESD, ETFA, ETFB, ETFDH, ETHE1, EVA1B, EWSR1, EZR, F12, F13A1, F2, F9, FABP3, FABP5, FAHD1, FAHD2A, FAM107B, FAM114A1, FAM120A, FAM162A, FAM3C, FARP1, FARSA, FAU, FBL, FBLN1, FBLN2, FBN1, FDX1, FDXR, FECH, FGA, FGB, FGG, FH, FHL1, FHL3, FKBP15, FKBP1A, FKBP2, FKBP3, FKBP4, FKBP5, FLNA, FLNB, FLOT1, FLOT2, FLYWCH2, FN1, FN3K, FNBP1L, FOLR2, FTH1, FTL, FUBP1, FUBP3, FUS, FXN, FYCO1, G3BP1, G3BP2, GAA, GADD45GIP1, GAK, GALK1, GALNS, GALT, GANAB, GAPDH, GART, GATAD2A, GATC, GATD3, GBE1, GBF1, GC, GCDH, GCSH, GDI1, GDI2, GET3, GFER, GFM1, GGA1, GGCT, GLB1, GLG1, GLIPR2, GLO1, GLOD4, GLRX, GLRX5, GLS, GLUD1, GLYR1, GMFB, GMPR2, GNAI2, GNAS, GNB1, GNB2, GNG12, GNG7, GNS, GOLGA2, GOLGB1, GOLM1, GORASP2, GOSR1, GOT1, GOT2, GPD1L, GPD2, GPHN, GPI, GPX1, GPX3, GPX4, GRB2, GRHPR, GRIPAP1, GRN, GRPEL1, GSN, GSR, GSTK1, GSTO1, GSTP1, GTF2F1, GTF2I, H1-0, H1-10, H1-4, H1-5, H2AC18, H2AC6, H2AZ2, H2BC21, H3-3B, H3-7, H4C1, HADH, HADHA, HADHB, HAGH, HBA1, HBB, HBD, HCFC1, HCLS1, HDDC3, HDGF, HDGFL2, HDGFL3, HDHD3, HDLBP, HEBP1, HEBP2, HEXB, HGS, HIBADH, HIBCH, HIGD1A, HINT1, HINT2, HINT3, HIP1R, HK1, HLA-A, HLA-B, HMGA1, HMGB1, HMGB2, HMGB3, HMGCL, HMGN1, HMGN5, HMOX2, HNMT, HNRNPA0, HNRNPA1, HNRNPA2B1, HNRNPA3, HNRNPAB, HNRNPC, HNRNPD, HNRNPDL, HNRNPF, HNRNPH1, HNRNPH2, HNRNPH3, HNRNPK, HNRNPL, HNRNPLL, HNRNPM, HNRNPR, HNRNPU, HNRNPUL1, HNRNPUL2, HOOK1, HP, HP1BP3, HPCA, HPRT1, HPX, HRG, HSCB, HSD11B2, HSD17B10, HSD17B4, HSD17B8, HSDL2, HSP90AA1, HSP90AB1, HSP90B1, HSPA1B, HSPA4, HSPA4L, HSPA5, HSPA8, HSPA9, HSPB1, HSPD1, HSPE1, HSPG2, HSPH1, HTATSF1, HUWE1, HYOU1, IAH1, IARS2, ICAM1, IDH2, IDH3A, IDH3B, IDH3G, IFI16, IGBP1, IGF2R, IGFBP7, IGLL5, IK, ILF3, ILK, IMMT, IMPA1, IMPDH2, INF2, IQGAP1, IRF2BPL, ISCA2, ISCU, ISOC2, ITGA1, ITGA6, ITGAV, ITGB1, ITGB3, ITIH1, ITIH2, ITIH4, ITIH5, ITPA, IVD, JCHAIN, JUP, KANK2, KARS1, KCNB2, KCTD12, KDSR, KGD4, KHDRBS1, KHSRP, KIAA1191, KIAA1217, KIF13B, KIF21A, KIF5B, KLC2, KLC4, KLKB1, KNG1, KPNB1, KRAS, KRT18, KRT19, KTN1, LACTB2, LAD1, LAMA4, LAMA5, LAMB1, LAMB2, LAMC1, LAMTOR1, LAMTOR5, LAP3, LARP1, LASP1, LCP1, LDHA, LDHB, LDHD, LEMD2, LEMD3, LETM1, LGALS1, LGALS3, LGALS3BP, LGMN, LIMA1, LIMCH1, LIMS1, LIN7A, LIN7C, LMAN1, LMNA, LMNB1, LMNB2, LMO7, LONP1, LPP, LRBA, LRG1, LRP1, LRPPRC, LRRC47, LRRC59, LRRFIP1, LRRFIP2, LSM3, LSM4, LTA4H, LTBP1, LTBP4, LTF, LUC7L2, LUM, LUZP1, LYPLA2, LYPLAL1, LYRM4, LYZ, LZTFL1, M6PR, MACF1, MACROD1, MACROH2A1, MACROH2A2, MAGED2, MAN2B1, MANF, MAOA, MAP1B, MAP1S, MAP4, MAPK1, MAPK3, MAPRE1, MARCKS, MARCKSL1, MAT2A, MAT2B, MATR3, MAVS, MBNL1, MCAM, MCAT, MCCC1, MCCC2, MCEE, MCRIP1, MDC1, MDH1, MDH2, MECP2, MECR, METAP2, MFAP2, MFF, MIA3, MICOS13, MIF, MIPEP, MIX23, MMAB, MMP24OS, MMRN2, MMUT, MPC2, MPI, MPRIP, MPST, MRPL11, MRPL14, MRPL15, MRPL17, MRPL27, MRPL33, MRPL4, MRPL40, MRPL41, MRPL43, MRPL45, MRPL49, MRPL50, MRPL53, MRPL55, MRPS11, MRPS18A, MRPS18B, MRPS23, MRPS25, MRPS31, MRPS34, MRPS7, MRRF, MSN, MSRA, MSRB2, MT-CO2, MTARC2, MTCH2, MTDH, MTFR1L, MTHFD1, MTPN, MTX1, MVP, MXRA7, MYCBP, MYH10, MYH11, MYH14, MYH9, MYL12A, MYL3, MYL6, MYL9, MYLK, MYO18A, MYO1C, MYO6, MYOF, MZT2B, NACA, NAGK, NANS, NAP1L1, NAP1L4, NAPA, NAPG, NAPRT, NARS1, NASP, NAXD, NAXE, NDRG1, NDRG2, NDUFA10, NDUFA13, NDUFA2, NDUFA5, NDUFA6, NDUFA7, NDUFA8, NDUFAB1, NDUFAF2, NDUFAF4, NDUFB1, NDUFB10, NDUFB6, NDUFB7, NDUFB9, NDUFS1, NDUFS2, NDUFS3, NDUFS5, NDUFS6, NDUFS7, NDUFS8, NDUFV1, NDUFV2, NEDD8, NENF, NES, NEXN, NFS1, NFU1, NFXL1, NHERF1, NHERF2, NHP2, NID1, NID2, NIPSNAP1, NIPSNAP2, NIT1, NIT2, NME1-NME2, NNT, NOL3, NONO, NOP56, NOP58, NPC2, NPEPPS, NPM1, NQO2, NSF, NSFL1C, NTPCR, NUBP1, NUCB1, NUCB2, NUCKS1, NUCLEOLIN, NUDC, NUDT5, NUDT9, NUMA1, NUMB, NUP214, NUP35, NUP62, NUTF2, OCIAD1, OCLN, OGDH, OGDHL, OGFR, OGN, OLA1, OPA1, OPLAH, OPTN, ORM1, ORM2, OSBP, OSBPL8, OSTF1, OXCT1, OXSM, OXSR1, P4HB, PA2G4, PABPC1, PABPC4, PABPN1, PACSIN2, PAFAH1B1, PAFAH1B2, PAFAH1B3, PAICS, PAK2, PALLD, PALM, PALM2AKAP2, PAPLN, PARK7, PARP1, PAWR, PAXX, PC, PCBD1, PCBP1, PCBP2, PCCA, PCCB, PCDH1, PCK1, PCK2, PCMT1, PCNP, PCYT1A, PCYT2, PDAP1, PDCD5, PDCD6IP, PDE12, PDHA1, PDHB, PDHX, PDIA3, PDIA4, PDIA6, PDLIM1, PDLIM3, PDLIM5, PDLIM7, PDP1, PDXDC1, PEBP1, PECR, PEPD, PEX19, PFDN1, PFDN2, PFDN5, PFDN6, PFKL, PFKM, PFKP, PFN1, PFN2, PGAM1, PGD, PGK1, PGLS, PGLYRP2, PGM1, PGM2, PGRMC1, PHB1, PHB2, PHF5A, PHGDH, PHLDB2, PHPT1, PHYH, PICALM, PIN1, PIN4, PIP4K2C, PITRM1, PKM, PKP4, PLCB3, PLCG2, PLCL1, PLEC, PLEKHA6, PLEKHA7, PLG, PLIN3, PLPBP, PLS3, PLVAP, PLXNB2, PML, PMM2, PMPCA, PNN, PNPO, PODXL, POLDIP3, PON1, PPA1, PPA2, PPFIA1, PPIA, PPIB, PPIE, PPIF, PPL, PPM1A, PPM1G, PPP1CB, PPP1R12A, PPP1R12C, PPP1R14B, PPP1R18, PPP1R2, PPP1R21, PPP1R7, PPP2CA, PPP2R1A, PPT1, PRDX1, PRDX2, PRDX3, PRDX4, PRDX5, PRDX6, PRELP, PRKAR1A, PRKAR2A, PRKCSH, PRKDC, PRKRA, PRMT5, PRPF19, PRPF3, PRPF6, PRPSAP2, PRRC2A, PRRC2C, PSAP, PSIP1, PSMA1, PSMA5, PSMA6, PSMA7, PSMB1, PSMB2, PSMB6, PSMC1, PSMC2, PSMC3, PSMC4, PSMC5, PSMC6, PSMD1, PSMD11, PSMD4, PSMD6, PSMD7, PSMD9, PSME1, PSME2, PSPC1, PTBP1, PTER, PTGES3, PTGR1, PTGR2, PTGR3, PTMS, PTPA, PTPN23, PTRHD1, PURA, PVALB, PXN, PYGB, PYM1, QDPR, QKI, RAB11B, RAB11FIP5, RAB14, RAB18, RAB1A, RAB1B, RAB21, RAB2A, RAB5C, RAB7A, RABEP1, RAC1, RAD21, RAD23A, RAD23B, RAD50, RAI14, RALB, RALY, RAN, RANBP1, RANBP2, RANBP3, RAP1A, RAPH1, RARRES2, RARS1, RBM10, RBM12, RBM14, RBM17, RBM25, RBM3, RBM39, RBM4, RBM42, RBM8A, RBMS1, RBMX, RBP4, RBPMS, RCC1, RCN1, RDH13, RDX, REXO2, RHOA, RHOG, RIDA, RING1, RNASE1, RNASET2, RNF114, RNF126, RNH1, ROCK1, ROCK2, RPAP3, RPE, RPL10, RPL10A, RPL11, RPL12, RPL13, RPL14, RPL17, RPL18, RPL19, RPL21, RPL22, RPL23, RPL23A, RPL24, RPL26, RPL27, RPL27A, RPL29, RPL3, RPL30, RPL31, RPL32, RPL35, RPL35A, RPL36, RPL38, RPL4, RPL5, RPL6, RPL7, RPL7A, RPL8, RPL9, RPLP0, RPLP1, RPLP2, RPN1, RPRD1B, RPS10, RPS11, RPS12, RPS13, RPS14, RPS15, RPS16, RPS17, RPS18, RPS19, RPS2, RPS20, RPS21, RPS24, RPS25, RPS26, RPS27A, RPS27L, RPS28, RPS29, RPS3, RPS3A, RPS4X, RPS5, RPS6, RPS7, RPS8, RPS9, RPSA, RRBP1, RRS1, RSU1, RTCB, RTF2, RTN4, RTN4IP1, RTRAF, RUFY1, RUVBL1, RUVBL2, S100A10, S100A11, S100A13, S100A4, S100A6, S100A8, S100A9, SAA2-SAA4, SAFB, SAFB2, SARNP, SARS2, SART1, SART3, SBSPON, SCAF4, SCAMP1, SCARB2, SCFD1, SCIN, SCO1, SCP2, SCRIB, SCRN1, SDHA, SDHB, SEC16A, SEC22B, SEC24C, SEC31A, SELENBP1, SELENOP, SEPHS1, SEPTIN11, SEPTIN6, SEPTIN7, SEPTIN9, SERBP1, SERPINA1, SERPINA3, SERPINB6, SERPINC1, SERPINF1, SERPING1, SERPINH1, SET, SETD3, SF1, SF3A1, SF3A2, SF3A3, SF3B1, SF3B2, SF3B3, SFPQ, SFXN1, SFXN2, SFXN3, SGSH, SGTA, SH3BGRL, SH3BGRL3, SH3GL1, SH3GLB1, SH3GLB2, SHMT2, SHTN1, SIAE, SIRT5, SKP1, SLC25A1, SLC25A12, SLC25A13, SLC25A24, SLC25A3, SLC25A4, SLC25A5, SLC25A6, SLIRP, SLK, SLTM, SMARCC2, SMARCE1, SMC1A, SMTN, SNAP23, SNAP29, SNAPIN, SNCA, SND1, SNRNP70, SNRPA, SNRPA1, SNRPC, SNRPD2, SNRPD3, SNRPE, SNRPN, SNTB1, SNU13, SNW1, SNX1, SNX12, SNX18, SNX2, SNX3, SNX5, SNX6, SOD1, SOD2, SOD3, SON, SORBS1, SORBS2, SPAG9, SPART, SPR, SPTA1, SPTAN1, SPTB, SPTBN1, SPTBN2, SQOR, SRI, SRP14, SRP9, SRPRB, SRRM2, SRRT, SRSF1, SRSF10, SRSF11, SRSF2, SRSF3, SRSF6, SRSF7, SRSF9, SSB, SSBP1, ST13, STAU1, STIM1, STIP1, STK24, STMN1, STOM, STOML2, STRAP, STUB1, STX12, STX7, SUB1, SUCLA2, SUCLG1, SUCLG2, SUGT1, SULT1C2, SUMO2, SUOX, SVIL, SWAP70, SYAP1, SYNCRIP, SYNE2, SYNJ2BP-COX16, SYNPO2, TACC1, TACC2, TACO1, TAF15, TAGLN, TAGLN2, TALDO1, TARDBP, TAX1BP3, TBC1D4, TBCA, TBCB, TCEA1, TCEAL3, TCERG1, TCOF1, TCP1, TES, TF, TFAM, TFG, TGFB1I1, TGFBI, TGM2, THAP4, THRAP3, THSD4, THSD7A, THY1, THYN1, TIMCC, TIMM10, TIMM10B, TIMM13, TIMM44, TIMM8A, TIMM9, TINAGL1, TJP1, TJP2, TKFC, TKT, TLN1, TLN2, TMED10, TMEM263, TMOD3, TMPO, TMSB4X, TNC, TNS1, TNS2, TNS3, TOLLIP, TOM1, TOM1L1, TOM1L2, TOMM70, TOP1, TOR1AIP1, TP53BP1, TP53I3, TPD52, TPD52L1, TPD52L2, TPI1, TPM1, TPM3, TPM4, TPP1, TPPP3, TPR, TPT1, TRAP1, TRIM25, TRIM28, TRIOBP, TRIP6, TRIR, TRMT112, TSC22D4, TSFM, TSLIG3B, TST, TSTD1, TTC1, TTR, TUBA1B, TUBA4A, TUBB, TUBB2A, TUBB2B, TUBB4B, TUBB8, TUFM, TXLNA, TXN, TXN2, TXNDC12, TXNDC17, TXNDC5, TXNL1, TXNRD2, U2AF1, U2AF2, UACA, UBA1, UBA2, UBAP2L, UBE2I, UBE2L3, UBE2M, UBE2N, UBE2V1, UBE2V2, UBL4A, UBQLN1, UBTF, UBXN1, UBXN4, UCHL1, UFM1, UGP2, UNC45A, UQCC2, UQCRB, UQCRC1, UQCRC2, UQCRFS1, UQCRH, UQCRQ, UROD, USO1, USP14, USP5, UTRN, VAC14, VAMP2, VAMP8, VAPA, VAPB, VARS1, VASP, VAT1, VBP1, VCAN, VCL, VCP, VDAC1, VDAC2, VDAC3, VIM, VPS35, VPS4A, VPS4B, VPS51, VTA1, VTI1B, VTN, VWA1, VWA8, VWF, WARS1, WASF2, WASL, WBP11, WDR1, WIPF2, WTAP, XRCC5, XRCC6, YAP1, YARS1, YBX1, YBX3, YLPM1, YWHAB, YWHAE, YWHAG, YWHAH, YWHAQ, YWHAZ, ZC3H11A, ZC3H15, ZC3H4, ZC3HAV1, ZNF207, ZNF428, ZNF638, ZNRD2, ZYX
Column: oncotarget-08-105882-s007.xlsx-Table_S8A_List_of_Proteins-Unnamed_2
Caption: oncocytomas, 141 showed significant differences in protein abundance (67 up- and 74 down- regulated; **Supplementary Table 8A**)

Genes (1430): A1BG, A2M, AAK1, AAMDC, ABHD11, ABHD14B, ABI1, ABLIM1, ACAA1, ACAA2, ACADM, ACADSB, ACADVL, ACAT1, ACAT2, ACBD5, ACIN1, ACO1, ACO2, ACOT13, ACOT2, ACP1, ACSF2, ACSL1, ACSS1, ACSS3, ACTC1, ACTG1, ACTN1, ACTN4, ACTR1A, ACTR2, ACTR3, ACY1, ACYP2, ADAM10, ADAR, ADD1, ADD3, ADGRF5, ADH1B, ADH5, ADIRF, ADSS2, AFDN, AFG3L2, AFM, AGA, AGMAT, AGRN, AGT, AHCY, AHCYL2, AHNAK, AHSG, AIF1L, AIFM1, AIMP1, AIP, AK1, AK2, AK3, AK4, AKAP1, AKAP12, AKAP8, AKR1A1, AKR1C3, ALDH1A1, ALDH1B1, ALDH2, ALDH4A1, ALDH5A1, ALDH6A1, ALDH7A1, ALDH9A1, ALDOA, ALDOB, ALYREF, AMBP, AMPD3, ANK2, ANK3, ANP32A, ANP32B, ANP32E, ANXA1, ANXA11, ANXA2, ANXA3, ANXA4, ANXA5, ANXA6, ANXA7, AOC1, APEH, APEX1, API5, APIP, APOA1, APOA2, APOA4, APOB, APOC3, APOD, APOE, APOH, APOO, APOOL, APP, APRT, ARFIP1, ARHGAP18, ARHGDIA, ARHGDIB, ARHGEF12, ARHGEF7, ARMCX2, ARPC1A, ARPC1B, ASAH1, ASPN, ASPSCR1, ASRGL1, ATAD1, ATAD3A, ATG3, ATIC, ATOX1, ATP1A1, ATP1B1, ATP5F1A, ATP5F1B, ATP5F1C, ATP5F1D, ATP5ME, ATP5MG, ATP5MK, ATP5PD, ATP5PF, ATP5PO, ATP6V1A, ATP6V1B1, ATP6V1B2, ATP6V1D, ATP6V1E1, ATP6V1F, ATP6V1G1, ATP6V1G3, ATP6V1H, AUH, AZGP1, B2M, BAG3, BAIAP2, BANF1, BASP1, BAX, BCAM, BCAP31, BCKDHA, BCKDHB, BCL2L13, BCLAF1, BDH2, BGN, BHMT, BIN1, BKGD, BLVRB, BOLA2, BSG, BTF3L4, C12orf75, C1QBP, C1S, C3, C4B, C4BPA, C6, C7, C8A, C9, CA1, CA2, CACYBP, CALD1, CALM2, CALR, CALU, CAND1, CANX, CAP1, CAPG, CAPNS1, CAPRIN1, CAPS, CAPZA1, CAPZA2, CAPZB, CARHSP1, CAST, CAT, CAVIN1, CAVIN2, CBR1, CBX1, CBX3, CCAR2, CCDC50, CCDC8, CCT2, CCT3, CCT4, CCT5, CCT6A, CCT7, CCT8, CD2AP, CD59, CD9, CDA, CDC37, CDC42, CDC42EP4, CDC5L, CDH1, CDH16, CDKN2AIP, CDV3, CEACAM1, CFB, CFH, CFHR1, CFI, CFL1, CFL2, CGN, CGNL1, CHCHD10, CHCHD2, CHCHD3, CHCHD4, CHCHD5, CHCHD6, CHCHD7, CHD4, CHL1, CHMP4B, CHMP5, CHP1, CHTOP, CIAO2B, CIAPIN1, CIRBP, CISD1, CKAP4, CKB, CKMT1A, CKMT2, CLEC11A, CLEC3B, CLIC1, CLIC4, CLINT1, CLIP1, CLMN, CLPP, CLTA, CLTB, CLTC, CLU, CLYBL, CMC1, CMC4, CMPK1, CNBP, CNDP2, CNN1, CNN2, CNN3, CNOT12, CNPY2, COA3, COA4, COA6, COA7, COBLL1, COL12A1, COL14A1, COL15A1, COL18A1, COL1A1, COL1A2, COL21A1, COL4A1, COL4A2, COL6A1, COL6A2, COL6A3, COMMD9, COPA, COQ9, CORO1B, CORO1C, COX17, COX19, COX4I1, COX5A, COX5B, COX6A1, COX6B1, COX6C, COX7A2, COX7C, COXFA4, CP, CPOX, CPSF6, CPVL, CRAT, CRIP2, CRK, CRKL, CROCC, CRYAB, CRYL1, CRYZ, CS, CSE1L, CSPG4, CSRP1, CSRP2, CST3, CSTB, CSTF2, CTNNA1, CTNNB1, CTNND1, CTSB, CTSC, CTSD, CTSL, CTSS, CTTN, CYB5A, CYC1, CYCS, CZIB, DAB2, DAG1, DAZAP1, DBI, DBN1, DBNL, DBT, DCN, DCTN1, DCTN2, DCXR, DDAH1, DDAH2, DDI2, DDRGK1, DDT, DDX17, DDX5, DECR1, DEK, DENR, DFFA, DHRS2, DHX9, DIABLO, DIAPH1, DKC1, DLAT, DLD, DLG1, DLST, DMD, DMTN, DNAJA1, DNAJA3, DNAJB1, DNAJC19, DNAJC8, DNM1L, DNPH1, DPP3, DPY30, DPYSL2, DSG2, DSP, DSTN, DUSP3, DUT, DYNC1H1, DYNC1I2, DYNC1LI1, DYNLRB1, ECH1, ECHDC3, ECHS1, ECI1, ECI2, EDF1, EEA1, EEF1A1, EEF1B2, EEF1D, EEF1G, EEF2, EFEMP1, EFHD1, EHD2, EHD4, EIF1, EIF1AX, EIF2S1, EIF2S2, EIF3A, EIF3E, EIF3G, EIF3J, EIF4A1, EIF4B, EIF4G1, EIF4H, EIF5, EIF5A, EIF5B, EIF6, EMD, EMILIN1, EML4, ENO1, ENSA, EPB41L1, EPB41L2, EPB41L3, EPCAM, EPRS1, EPS15, EPS8, EPS8L2, ERH, ERLIN2, ERO1A, ERP29, ESAM, ESD, ETFA, ETFB, ETFDH, ETHE1, EVPL, EWSR1, EZR, F11R, F12, F2, F9, FABP1, FABP3, FABP5, FAHD2A, FAM107B, FAM120A, FAM162A, FARSA, FAU, FBL, FBLIM1, FBLN1, FBN1, FBP1, FDX1, FDXR, FGA, FGB, FGG, FH, FHL1, FHL2, FHL3, FIS1, FKBP15, FKBP1A, FKBP2, FKBP3, FKBP4, FKBP5, FLNA, FLNB, FLOT1, FLOT2, FLYWCH2, FN1, FNBP1L, FTH1, FTL, FUBP1, FUBP3, FUS, FXN, FYCO1, G3BP1, G3BP2, GAA, GADD45GIP1, GALK1, GALM, GANAB, GAPDH, GATC, GATD3, GATM, GC, GCHFR, GCSH, GDI1, GDI2, GET3, GFER, GFM1, GGT1, GGT5, GLG1, GLIPR2, GLO1, GLOD4, GLRX, GLRX5, GLS, GLUD1, GMFB, GNAS, GNB1, GNB2, GNG12, GNG7, GNS, GOLGB1, GOLIM4, GOLM1, GOSR1, GOT1, GOT2, GPD1L, GPD2, GPHN, GPI, GPX1, GPX4, GRHPR, GRIPAP1, GRN, GRPEL1, GSN, GSR, GSTK1, GSTO1, GSTP1, GUK1, H1-0, H1-4, H1-5, H2AC18, H2AZ2, H2BC21, H3-3B, H3-7, H4C1, HADH, HADHA, HADHB, HAGH, HBA1, HBB, HBD, HCCS, HCFC1, HCLS1, HDDC3, HDGF, HDGFL2, HDGFL3, HDLBP, HEBP1, HEBP2, HEXB, HGS, HIBADH, HIBCH, HINT1, HINT2, HINT3, HIP1, HIP1R, HLA-A, HLA-B, HLA-DRB1, HMGA1, HMGB1, HMGB2, HMOX2, HNRNPA0, HNRNPA1, HNRNPA2B1, HNRNPA3, HNRNPAB, HNRNPC, HNRNPD, HNRNPDL, HNRNPF, HNRNPH1, HNRNPH2, HNRNPH3, HNRNPK, HNRNPL, HNRNPM, HNRNPR, HNRNPU, HNRNPUL1, HNRNPUL2, HP, HP1BP3, HPRT1, HPX, HRG, HSD17B10, HSD17B8, HSDL2, HSP90AA1, HSP90AB1, HSP90B1, HSPA1B, HSPA2, HSPA4, HSPA4L, HSPA5, HSPA8, HSPA9, HSPB1, HSPB6, HSPD1, HSPE1, HSPG2, HSPH1, HTATSF1, HUWE1, HYOU1, IARS2, ICAM1, IDH1, IDH2, IDH3A, IDH3B, IDH3G, IGBP1, IGF2R, IGFBP7, IGLL5, ILF3, IMMT, IMPA1, INF2, IQGAP1, ISCA2, ISCU, ITGA6, ITGAV, ITGB1, ITGB3, ITIH1, ITIH2, ITIH4, ITIH5, IVD, JCHAIN, JUP, KANK2, KCTD12, KGD4, KHDRBS1, KHSRP, KIAA1191, KIAA1217, KIF13B, KIF21A, KIF5B, KLC2, KLC4, KLKB1, KNG1, KPNB1, KRAS, KRT18, KRT19, KTN1, LAD1, LAMA4, LAMA5, LAMB1, LAMB2, LAMC1, LAMTOR1, LAMTOR5, LAP3, LARP1, LASP1, LCP1, LDHA, LDHB, LDHD, LEMD2, LETM1, LGALS1, LGALS3, LGALS3BP, LIMA1, LIMCH1, LIN7C, LMCD1, LMNA, LMNB1, LMNB2, LMO7, LONP1, LPP, LRG1, LRP1, LRPPRC, LRRC47, LRRC59, LRRFIP1, LSM3, LSM4, LTA4H, LTBP1, LTBP4, LTF, LUM, LUZP1, LYPLA2, LYRM2, LYRM7, LYZ, LZTFL1, M6PR, MACF1, MACROD1, MACROH2A1, MACROH2A2, MAGI1, MANF, MAP1B, MAP4, MAPK1, MAPK3, MAPRE1, MAPRE3, MARCKS, MARCKSL1, MAT2A, MAT2B, MATN2, MATR3, MAVS, MBNL1, MCAM, MCCC1, MCCC2, MCEE, MDH1, MDH2, MECP2, MECR, METAP2, MFF, MICOS13, MIF, MINDY1, MIPEP, MIX23, MMAB, MMRN2, MMUT, MOB1B, MPI, MPRIP, MRPL11, MRPL13, MRPL14, MRPL15, MRPL17, MRPL27, MRPL32, MRPL33, MRPL4, MRPL40, MRPL42, MRPL43, MRPL45, MRPL46, MRPL47, MRPL49, MRPL50, MRPL53, MRPL55, MRPL57, MRPL58, MRPS14, MRPS18A, MRPS18B, MRPS18C, MRPS22, MRPS23, MRPS25, MRPS31, MRPS34, MRPS35, MRPS7, MRRF, MSI2, MSN, MSRA, MSRB2, MTDH, MTFR1L, MTHFD1, MTPN, MVP, MXRA7, MYH10, MYH11, MYH14, MYH9, MYL12A, MYL3, MYL6, MYL9, MYLK, MYO18A, MYO1C, MYO6, MZT2B, NACA, NANS, NAP1L1, NAP1L4, NAPG, NAPRT, NARS1, NASP, NAXD, NAXE, NCOA7, NDRG1, NDRG2, NDUFA2, NDUFA5, NDUFA7, NDUFA8, NDUFAB1, NDUFAF2, NDUFAF4, NDUFB10, NDUFB6, NDUFB9, NDUFS1, NDUFS3, NDUFS6, NDUFS8, NDUFV2, NENF, NES, NFS1, NFU1, NHERF1, NHERF2, NHP2, NID1, NID2, NIPSNAP1, NIPSNAP2, NME1-NME2, NNT, NONO, NOP56, NOP58, NPC2, NPEPPS, NPM1, NSFL1C, NTPCR, NUBP1, NUCB1, NUCB2, NUCKS1, NUCLEOLIN, NUDC, NUDT5, NUDT9, NUMA1, NUP214, NUTF2, OCIAD1, OGDH, OGDHL, OGFR, OGN, OPA1, ORM1, OSBP, OSTF1, OXCT1, P4HB, PA2G4, PABPC1, PABPN1, PACSIN2, PAFAH1B2, PAFAH1B3, PAICS, PAK2, PALLD, PALM2AKAP2, PALM3, PAPLN, PARK7, PARP1, PAWR, PAXX, PCBD1, PCBP1, PCBP2, PCCA, PCCB, PCMT1, PCNP, PDAP1, PDCD5, PDCD6IP, PDHA1, PDHB, PDHX, PDIA3, PDIA4, PDIA6, PDLIM1, PDLIM2, PDLIM5, PDLIM7, PDZK1, PEBP1, PECR, PEX19, PFDN1, PFDN2, PFDN6, PFN1, PGAM1, PGD, PGK1, PGLS, PGRMC1, PHB1, PHB2, PHF5A, PHGDH, PHPT1, PICALM, PIGR, PIN1, PITRM1, PKM, PLCG2, PLCL1, PLEC, PLEKHA6, PLG, PLIN3, PLPBP, PLS3, PLVAP, PLXNB2, PML, PMPCA, PNN, PNPO, PNPT1, PODXL, PPA1, PPIA, PPIB, PPIF, PPL, PPM1G, PPP1R12A, PPP1R12C, PPP1R2, PPP1R21, PPP1R7, PPP2R1A, PPT1, PRDX1, PRDX2, PRDX3, PRDX4, PRDX5, PRDX6, PRELP, PRKAR1A, PRKAR2A, PRKCSH, PRKDC, PRKRA, PRPF19, PRPF3, PRRC2A, PRRC2C, PSAP, PSIP1, PSMA1, PSMA5, PSMA7, PSMC2, PSMC3, PSMC5, PSMC6, PSMD4, PSMD6, PSMD7, PSMD9, PSME1, PSME2, PSPC1, PTBP1, PTGES3, PTGR1, PTPA, PTPN23, PURA, PVALB, PXN, PYGB, PYM1, QKI, RAB11FIP5, RAB14, RAB1A, RAB21, RAB2A, RAB7A, RAC1, RAD21, RAD23B, RAD50, RAI14, RALB, RALY, RAN, RANBP1, RANBP2, RAP1A, RAP1GAP, RARS1, RBM10, RBM12, RBM14, RBM3, RBM8A, RBMX, RBP4, RCC1, RCN1, RDH13, RDX, REXO2, RHOA, RHOG, RIDA, RNASE1, RNASET2, RNH1, ROCK1, ROCK2, RPL10, RPL10A, RPL11, RPL12, RPL13, RPL14, RPL17, RPL18, RPL19, RPL23, RPL23A, RPL24, RPL27A, RPL29, RPL31, RPL35, RPL38, RPL4, RPL5, RPL6, RPL7, RPL7A, RPLP1, RPLP2, RPN1, RPS10, RPS12, RPS14, RPS15, RPS17, RPS19, RPS2, RPS20, RPS21, RPS25, RPS27A, RPS27L, RPS28, RPS29, RPS3, RPS3A, RPS5, RPS6, RPSA, RRBP1, RTCB, RTN4, RTRAF, RUFY1, RUVBL1, RUVBL2, S100A10, S100A11, S100A13, S100A6, S100A8, S100A9, SAA2-SAA4, SAFB, SARNP, SARS2, SART3, SBSPON, SCAMP1, SCIN, SCO1, SCP2, SCRIB, SCRN1, SDHA, SDHB, SEC16A, SEC24C, SEC31A, SELENBP1, SEPHS1, SERBP1, SERPINA1, SERPINA3, SERPINC1, SERPING1, SERPINH1, SET, SF1, SF3A1, SF3A2, SF3A3, SF3B1, SF3B2, SFPQ, SFRP1, SFXN1, SGSH, SGTA, SH3BGRL, SH3BGRL3, SH3GL1, SH3GLB2, SHMT1, SHMT2, SHTN1, SIRT5, SKP1, SLC25A12, SLC25A3, SLC25A5, SLC25A6, SLIRP, SLIT2, SLK, SLTM, SMARCC2, SMC1A, SNAP23, SNAP29, SNAPIN, SNCA, SND1, SNRNP70, SNRPA, SNRPD2, SNRPD3, SNRPN, SNTB1, SNU13, SNW1, SNX1, SNX2, SNX3, SNX5, SNX6, SOD1, SOD2, SOD3, SON, SORBS1, SORBS2, SORBS3, SORD, SPAG9, SPTAN1, SPTBN1, SPTBN2, SQOR, SRI, SRP14, SRP9, SRPRB, SRRM2, SRSF1, SRSF11, SRSF2, SRSF3, SRSF7, SRSF9, SSB, SSBP1, ST13, STAC2, STAU1, STIM1, STIP1, STMN1, STOM, STOML2, STRAP, STUB1, STX12, STX7, STX8, SUB1, SUCLA2, SUCLG1, SUCLG2, SUGT1, SULT1C2, SUMF2, SUMO2, SUSD2, SVIL, SYAP1, SYNCRIP, SYNE2, SYNPO2, TACC2, TACO1, TAF15, TAGLN, TAGLN2, TALDO1, TAX1BP3, TBC1D4, TBCA, TCEA1, TCEAL3, TCP1, TES, TF, TFAM, TFG, TGFB1I1, TGFBI, TGM2, THAP4, THRAP3, THSD7A, THY1, THYN1, TIMCC, TIMM10, TIMM13, TIMM44, TIMM50, TIMM8A, TIMM8B, TIMM9, TINAGL1, TJP1, TJP2, TKFC, TKT, TLN1, TLN2, TMEM263, TMOD3, TMPO, TMSB4X, TNC, TNS1, TNS2, TNS3, TNXB, TOLLIP, TOM1, TOMM70, TOR1AIP1, TP53BP1, TPD52, TPD52L2, TPI1, TPM1, TPM3, TPM4, TPP1, TPR, TPT1, TRAP1, TRIM28, TRIP6, TRIR, TRMT10C, TSC22D4, TSFM, TSLIG3B, TST, TSTD1, TTC1, TTR, TUBA1B, TUBA4A, TUBB, TUBB2A, TUBB4B, TUBB8, TUFM, TXLNA, TXN, TXN2, TXNDC17, TXNDC5, TXNL1, TXNRD2, TYMP, U2AF2, UACA, UBA1, UBAP2L, UBE2L3, UBE2M, UBE2N, UBE2V1, UBE2V2, UBL4A, UBQLN1, UBTF, UBXN1, UCHL1, UFM1, UMOD, UQCC2, UQCRB, UQCRC1, UQCRC2, UQCRFS1, UQCRH, UQCRQ, USO1, USP5, UTRN, VAMP2, VAMP8, VAPA, VAPB, VARS1, VASP, VAT1, VBP1, VCL, VCP, VDAC1, VDAC2, VDAC3, VIM, VPS4A, VPS4B, VTA1, VTN, VWA1, VWF, WARS1, WASF2, WBP11, WDR1, XRCC5, XRCC6, YARS1, YBX1, YBX3, YLPM1, YWHAB, YWHAE, YWHAG, YWHAH, YWHAQ, YWHAZ, ZC3H11A, ZFR, ZNF185, ZNF207, ZNF428, ZYX
Column: oncotarget-08-105882-s007.xlsx-Table_S8B_List_of_Proteins-Unnamed_2
Caption: oncocytomas, 141 showed significant differences in protein abundance (67 up- and 74 down- regulated; **Supplementary Table 8A**)

Paper: PMC5739687 (part 1 of 2)
